Paper: PMC6410415
Source: Rummagene, which extracts columns of genes from supplementary tables. Genes are given as human symbols even where the study used another organism, and not in the table's order.

Column: marinedrugs-17-00085.nxml--Sample
Caption: method, and ferric reducing antioxidant power (FRAP) assay. The results obtained are shown in **Table 1**  Antioxidant activity of dichloromethane extract and fractions from B. bifurcata collected in Peniche coast, PortugalCrude ExtractF1F2F3F4F5F6F7BHT
Genes (5): F5 F7 F3 ATP5PF F2
